Paper: PMC7105373
Gene lists read by software from the paper's tables and supplementary files (Rummagene). Names were converted to human gene symbols, whatever the organism studied; row order is not kept.

Column: copd-15-637.nxml--Control_Variable; copd-15-637.nxml--Variable_Test
Caption: that IL-10 and IL-17 have a better AUC region. More details are shown in **Table 3**  Comparison of ROC Curve Results Between AECOPD Group and AECOPD + AKI GroupLLIFNIL-2IL-4IL-10IL-17NGAL
Genes (6): IFNA1, IL10, IL17A, IL2, IL4, LCN2
